Gene lists read by software from the paper's tables and supplementary files (Rummagene). Names were converted to human gene symbols, whatever the organism studied; row order is not kept.

Genes (7): AIRIM, CAPN2, CBLL1, GMFB, LYPLA1, MRPS10, NRIP2
Column: 13293_2024_588_MOESM3_ESM.xlsx-male_brain-Unnamed_86; 13293_2024_588_MOESM6_ESM.xlsx-male_brain-Unnamed_86

Genes (7): CAPZA1, GID8, GNAQ, KLHL11, KREMEN1, UBE2E3, UBTD2
Column: 13293_2024_588_MOESM3_ESM.xlsx-male_brain-Unnamed_87; 13293_2024_588_MOESM6_ESM.xlsx-male_brain-Unnamed_87

Genes (7): ARFGEF2, CAPZB, DCUN1D5, GNB1, MTARC2, RUFY2, SAMD8
Column: 13293_2024_588_MOESM3_ESM.xlsx-male_brain-Unnamed_88; 13293_2024_588_MOESM6_ESM.xlsx-male_brain-Unnamed_88

Genes (7): ARL5B, CCNT2, CCT4, GNRHR, METTL2B, TCHP, TMEM255A
Column: 13293_2024_588_MOESM3_ESM.xlsx-male_brain-Unnamed_89; 13293_2024_588_MOESM6_ESM.xlsx-male_brain-Unnamed_89

Genes (7): EIF5A2, GNS, LZIC, MRPL20, NPC2, SCARB2, ZNF493
Column: 13293_2024_588_MOESM3_ESM.xlsx-male_brain-Unnamed_90; 13293_2024_588_MOESM6_ESM.xlsx-male_brain-Unnamed_90

Genes (7): ENTPD6, GOLGB1, KIAA1586, LCOR, PRPF8, SEPSECS, TMEM248
Column: 13293_2024_588_MOESM3_ESM.xlsx-male_brain-Unnamed_91; 13293_2024_588_MOESM6_ESM.xlsx-male_brain-Unnamed_91

Genes (7): C17orf75, CHRNA2, GPD2, PNRC2, POLR3C, TMEM45A, USP45
Column: 13293_2024_588_MOESM3_ESM.xlsx-male_brain-Unnamed_92; 13293_2024_588_MOESM6_ESM.xlsx-male_brain-Unnamed_92

Genes (7): ABCG8, ANKRD13A, BSDC1, ERCC8, GPM6A, LGALS8, SAMD4B
Column: 13293_2024_588_MOESM3_ESM.xlsx-male_brain-Unnamed_93; 13293_2024_588_MOESM6_ESM.xlsx-male_brain-Unnamed_93

Genes (7): ARHGAP17, CERK, CKS2, GPR27, IFT88, IKZF5, MCFD2
Column: 13293_2024_588_MOESM3_ESM.xlsx-male_brain-Unnamed_94; 13293_2024_588_MOESM6_ESM.xlsx-male_brain-Unnamed_94

Genes (7): CLK3, LBX1, MFN1, MKNK2, OSBPL10, RBM28, UBE2Z
Column: 13293_2024_588_MOESM3_ESM.xlsx-male_brain-Unnamed_95; 13293_2024_588_MOESM6_ESM.xlsx-male_brain-Unnamed_95

Genes (7): BRI3BP, CCT8, CEP95, GRB10, NKAP, TPP1, WRAP53
Column: 13293_2024_588_MOESM3_ESM.xlsx-male_brain-Unnamed_96; 13293_2024_588_MOESM6_ESM.xlsx-male_brain-Unnamed_96

Genes (7): CLN3, GRB14, HSPA8, NAP1L5, RFWD3, SNRNP48, TBL1XR1
Column: 13293_2024_588_MOESM3_ESM.xlsx-male_brain-Unnamed_97; 13293_2024_588_MOESM6_ESM.xlsx-male_brain-Unnamed_97

Genes (7): CBLB, DEFA5, GRIN2A, MRPS10, SRCAP, TRMT2B, ZNF519
Column: 13293_2024_588_MOESM3_ESM.xlsx-male_brain-Unnamed_98; 13293_2024_588_MOESM6_ESM.xlsx-male_brain-Unnamed_98

Genes (7): CXCL1, DHCR7, KLHL15, MIER3, NUDT3, RFX6, RMDN3
Column: 13293_2024_588_MOESM3_ESM.xlsx-male_brain-Unnamed_99; 13293_2024_588_MOESM6_ESM.xlsx-male_brain-Unnamed_99

Genes (7): ARL13B, CXCL2, RIF1, SLC26A3, TALDO1, YIPF4, ZNF714
Column: 13293_2024_588_MOESM3_ESM.xlsx-male_brain-Unnamed_100; 13293_2024_588_MOESM6_ESM.xlsx-male_brain-Unnamed_100

Genes (6): CXCL3, DSC2, IDH3B, LCOR, PBRM1, TMEM192
Column: 13293_2024_588_MOESM3_ESM.xlsx-male_brain-Unnamed_101; 13293_2024_588_MOESM6_ESM.xlsx-male_brain-Unnamed_101

Genes (6): ARL8B, DTYMK, GSPT1, LCLAT1, RBBP6, TNRC18
Column: 13293_2024_588_MOESM3_ESM.xlsx-male_brain-Unnamed_102; 13293_2024_588_MOESM6_ESM.xlsx-male_brain-Unnamed_102

Genes (6): EIF2S3, GSR, LRRC57, SETD5, SKP1, ZC3H12C
Column: 13293_2024_588_MOESM3_ESM.xlsx-male_brain-Unnamed_103; 13293_2024_588_MOESM6_ESM.xlsx-male_brain-Unnamed_103

Genes (6): BCL9L, BTF3L4, EIF4E, MSH6, NAT10, WWP1
Column: 13293_2024_588_MOESM3_ESM.xlsx-male_brain-Unnamed_104; 13293_2024_588_MOESM6_ESM.xlsx-male_brain-Unnamed_104

Genes (6): EIF4EBP2, GDPD1, HCCS, HSF2BP, MIDEAS, MOB1A
Column: 13293_2024_588_MOESM3_ESM.xlsx-male_brain-Unnamed_105; 13293_2024_588_MOESM6_ESM.xlsx-male_brain-Unnamed_105

Genes (6): FGF1, HDGF, IMP4, KIF3A, YY1AP1, ZNF326
Column: 13293_2024_588_MOESM3_ESM.xlsx-male_brain-Unnamed_106; 13293_2024_588_MOESM6_ESM.xlsx-male_brain-Unnamed_106

Genes (6): FLNA, MRGBP, PIGS, PKIG, RABL3, UBE2K
Column: 13293_2024_588_MOESM3_ESM.xlsx-male_brain-Unnamed_107; 13293_2024_588_MOESM6_ESM.xlsx-male_brain-Unnamed_107

Genes (6): FNIP1, GALNT2, GPRIN3, HIVEP1, NUDT15, NUDT6
Column: 13293_2024_588_MOESM3_ESM.xlsx-male_brain-Unnamed_108; 13293_2024_588_MOESM6_ESM.xlsx-male_brain-Unnamed_108

Genes (6): GALNT3, HK1, TAF8, TNFAIP6, UBE2W, ZBTB41
Column: 13293_2024_588_MOESM3_ESM.xlsx-male_brain-Unnamed_109; 13293_2024_588_MOESM6_ESM.xlsx-male_brain-Unnamed_109

Genes (6): ARK2N, DDX19A, GDNF, HMGN1, TCN2, ZNF41
Column: 13293_2024_588_MOESM3_ESM.xlsx-male_brain-Unnamed_110; 13293_2024_588_MOESM6_ESM.xlsx-male_brain-Unnamed_110

Genes (6): ADH1B, GFRA1, HMGCR, RSAD1, ZNF417, ZXDB
Column: 13293_2024_588_MOESM3_ESM.xlsx-male_brain-Unnamed_111; 13293_2024_588_MOESM6_ESM.xlsx-male_brain-Unnamed_111

Genes (6): CSGALNACT2, GGCX, GLO1, HMGCS1, SF3A2, SNRNP48
Column: 13293_2024_588_MOESM3_ESM.xlsx-male_brain-Unnamed_112; 13293_2024_588_MOESM6_ESM.xlsx-male_brain-Unnamed_112

Genes (6): ETNK1, FOXA1, GLS, PDE4C, RNF139, SLC2A12
Column: 13293_2024_588_MOESM3_ESM.xlsx-male_brain-Unnamed_113; 13293_2024_588_MOESM6_ESM.xlsx-male_brain-Unnamed_113

Genes (6): ADAT1, GNA12, HNRNPA1, KIAA1958, NWD1, ZCCHC8
Column: 13293_2024_588_MOESM3_ESM.xlsx-male_brain-Unnamed_114; 13293_2024_588_MOESM6_ESM.xlsx-male_brain-Unnamed_114

Genes (6): ANGPTL2, DDX60, GPR19, HOXA10, TMTC3, TRIM72
Column: 13293_2024_588_MOESM3_ESM.xlsx-male_brain-Unnamed_115; 13293_2024_588_MOESM6_ESM.xlsx-male_brain-Unnamed_115

Genes (6): CDKN2AIP, GRB2, HOXC13, OPCML, SLC36A1, TMEM59L
Column: 13293_2024_588_MOESM3_ESM.xlsx-male_brain-Unnamed_116; 13293_2024_588_MOESM6_ESM.xlsx-male_brain-Unnamed_116

Genes (6): ANKRD10, ARGFX, GRIN2D, HOXD13, PTGR3, TPX2
Column: 13293_2024_588_MOESM3_ESM.xlsx-male_brain-Unnamed_117; 13293_2024_588_MOESM6_ESM.xlsx-male_brain-Unnamed_117

Genes (6): AGFG1, ANKRD42, DDX19B, GRINA, LPAR3, THUMPD1
Column: 13293_2024_588_MOESM3_ESM.xlsx-male_brain-Unnamed_118; 13293_2024_588_MOESM6_ESM.xlsx-male_brain-Unnamed_118

Genes (6): HSD11B1, MANEAL, PDIA3, SCAP, ZDHHC7, ZKSCAN2
Column: 13293_2024_588_MOESM3_ESM.xlsx-male_brain-Unnamed_119; 13293_2024_588_MOESM6_ESM.xlsx-male_brain-Unnamed_119

Genes (6): BMP8A, HDLBP, HSD17B2, POT1, TMEM127, ZNF212
Column: 13293_2024_588_MOESM3_ESM.xlsx-male_brain-Unnamed_120; 13293_2024_588_MOESM6_ESM.xlsx-male_brain-Unnamed_120

Genes (6): FOXN2, GTPBP10, HACL1, HELLS, NPLOC4, ZBTB34
Column: 13293_2024_588_MOESM3_ESM.xlsx-male_brain-Unnamed_121; 13293_2024_588_MOESM6_ESM.xlsx-male_brain-Unnamed_121

Genes (6): FBXL7, HNRNPU, HTN3, SLC30A6, TMEM239, UBXN2B
Column: 13293_2024_588_MOESM3_ESM.xlsx-male_brain-Unnamed_122; 13293_2024_588_MOESM6_ESM.xlsx-male_brain-Unnamed_122

Genes (6): CXCL10, HOXA3, HTR1D, PHLDA3, TBX18, VAC14
Column: 13293_2024_588_MOESM3_ESM.xlsx-male_brain-Unnamed_123; 13293_2024_588_MOESM6_ESM.xlsx-male_brain-Unnamed_123

Genes (6): HOXB3, MAP7D1, PEG10, TMEM120B, TNC, ZMYND8
Column: 13293_2024_588_MOESM3_ESM.xlsx-male_brain-Unnamed_124; 13293_2024_588_MOESM6_ESM.xlsx-male_brain-Unnamed_124

Genes (6): FBXL13, HDIP1, HOXB5, IDH2, QPCT, WDR11
Column: 13293_2024_588_MOESM3_ESM.xlsx-male_brain-Unnamed_125; 13293_2024_588_MOESM6_ESM.xlsx-male_brain-Unnamed_125

Genes (6): HOXC12, IDS, STEAP1, TSR1, VHLL, ZNF276
Column: 13293_2024_588_MOESM3_ESM.xlsx-male_brain-Unnamed_126; 13293_2024_588_MOESM6_ESM.xlsx-male_brain-Unnamed_126

Genes (6): ASF1B, DNAAF11, HPCAL1, IFIT2, LRRC55, ZNF732
Column: 13293_2024_588_MOESM3_ESM.xlsx-male_brain-Unnamed_127; 13293_2024_588_MOESM6_ESM.xlsx-male_brain-Unnamed_127

Genes (6): BTBD7, FLRT2, GOSR1, HRH2, IFNAR2, NFRKB
Column: 13293_2024_588_MOESM3_ESM.xlsx-male_brain-Unnamed_128; 13293_2024_588_MOESM6_ESM.xlsx-male_brain-Unnamed_128

Genes (6): FAM216A, IFNGR2, IGSF3, NWD1, SCAI, VPS35
Column: 13293_2024_588_MOESM3_ESM.xlsx-male_brain-Unnamed_129; 13293_2024_588_MOESM6_ESM.xlsx-male_brain-Unnamed_129

Genes (6): IDE, IL1B, PRRC2B, SAYSD1, TRIM72, ZBED11
Column: 13293_2024_588_MOESM3_ESM.xlsx-male_brain-Unnamed_130; 13293_2024_588_MOESM6_ESM.xlsx-male_brain-Unnamed_130

Genes (6): IDH3A, IL1RAP, NME7, NUGGC, TLCD2, TXLNG
Column: 13293_2024_588_MOESM3_ESM.xlsx-male_brain-Unnamed_131; 13293_2024_588_MOESM6_ESM.xlsx-male_brain-Unnamed_131

Genes (6): ALG6, IGF1R, IL6, LRIF1, MUC21, ZNF268
Column: 13293_2024_588_MOESM3_ESM.xlsx-male_brain-Unnamed_132; 13293_2024_588_MOESM6_ESM.xlsx-male_brain-Unnamed_132

Genes (6): BAZ2A, BDP1, IGFBP4, IL7, OPA3, PLEKHS1
Column: 13293_2024_588_MOESM3_ESM.xlsx-male_brain-Unnamed_133; 13293_2024_588_MOESM6_ESM.xlsx-male_brain-Unnamed_133

Genes (6): GLT8D1, IL7R, NDUFC2-KCTD14, PCDHA9, RBPJ, TMPPE
Column: 13293_2024_588_MOESM3_ESM.xlsx-male_brain-Unnamed_134; 13293_2024_588_MOESM6_ESM.xlsx-male_brain-Unnamed_134

Genes (6): ALOX5AP, DEXI, EAF2, ENPP2, IL11, IL12RB2
Column: 13293_2024_588_MOESM3_ESM.xlsx-male_brain-Unnamed_135; 13293_2024_588_MOESM6_ESM.xlsx-male_brain-Unnamed_135

Genes (6): EMP2, FOXK2, IL12A, SETD2, TEX2, TUBB2A
Column: 13293_2024_588_MOESM3_ESM.xlsx-male_brain-Unnamed_136; 13293_2024_588_MOESM6_ESM.xlsx-male_brain-Unnamed_136

Genes (6): ASH1L, CTSB, ILF2, IMPA1, MRPL15, STRN3
Column: 13293_2024_588_MOESM3_ESM.xlsx-male_brain-Unnamed_137; 13293_2024_588_MOESM6_ESM.xlsx-male_brain-Unnamed_137

Genes (6): ILF3, IMPDH2, ORAI2, TNFSF14, UBE2T, ZNF395
Column: 13293_2024_588_MOESM3_ESM.xlsx-male_brain-Unnamed_138; 13293_2024_588_MOESM6_ESM.xlsx-male_brain-Unnamed_138

Genes (6): BCAP29, INHA, KCNJ14, SMIM13, ST13, TMEM258
Column: 13293_2024_588_MOESM3_ESM.xlsx-male_brain-Unnamed_139; 13293_2024_588_MOESM6_ESM.xlsx-male_brain-Unnamed_139

Genes (6): HNF4G, IMPA2, INPP5B, KIAA1671, KIF5B, PCDHB14
Column: 13293_2024_588_MOESM3_ESM.xlsx-male_brain-Unnamed_140; 13293_2024_588_MOESM6_ESM.xlsx-male_brain-Unnamed_140

Genes (6): INSIG1, KCNK6, KSR1, LGALS3BP, RNF20, SLCO5A1
Column: 13293_2024_588_MOESM3_ESM.xlsx-male_brain-Unnamed_141; 13293_2024_588_MOESM6_ESM.xlsx-male_brain-Unnamed_141

Genes (6): ADAMTS3, INSR, LRP6, TLCD2, TMX4, ZMYM4
Column: 13293_2024_588_MOESM3_ESM.xlsx-male_brain-Unnamed_142; 13293_2024_588_MOESM6_ESM.xlsx-male_brain-Unnamed_142

Genes (5): CCS, CELSR1, ITGA6, LRRC8A, MAP1B
Column: 13293_2024_588_MOESM3_ESM.xlsx-male_brain-Unnamed_143; 13293_2024_588_MOESM6_ESM.xlsx-male_brain-Unnamed_143

Genes (6): CTPS2, HIBCH, IRF2, MAZ, PLCL1, TSHZ2
Column: 13293_2024_588_MOESM3_ESM.xlsx-male_brain-Unnamed_144; 13293_2024_588_MOESM6_ESM.xlsx-male_brain-Unnamed_144

Genes (6): ABCC1, IL17B, IRF4, SKP1, TM9SF3, ZNF695
Column: 13293_2024_588_MOESM3_ESM.xlsx-male_brain-Unnamed_145; 13293_2024_588_MOESM6_ESM.xlsx-male_brain-Unnamed_145

Genes (6): BACE2, HLA-C, ISG20, MSH3, PRMT2IP, UBXN4
Column: 13293_2024_588_MOESM3_ESM.xlsx-male_brain-Unnamed_146; 13293_2024_588_MOESM6_ESM.xlsx-male_brain-Unnamed_146

Genes (6): EMP2, KCNN4, MEA1, MYLK, SSBP2, THAP10
Column: 13293_2024_588_MOESM3_ESM.xlsx-male_brain-Unnamed_147; 13293_2024_588_MOESM6_ESM.xlsx-male_brain-Unnamed_147

Genes (6): C1GALT1, DZIP3, KCNS3, N4BP2L2, NBL1, ZNF134
Column: 13293_2024_588_MOESM3_ESM.xlsx-male_brain-Unnamed_148; 13293_2024_588_MOESM6_ESM.xlsx-male_brain-Unnamed_148

Genes (6): COXFA4, IPO13, KIF5C, OTOR, SMARCA5, TRAT1
Column: 13293_2024_588_MOESM3_ESM.xlsx-male_brain-Unnamed_149; 13293_2024_588_MOESM6_ESM.xlsx-male_brain-Unnamed_149

Genes (6): DHX33, GARRE1, KPNA1, NDUFA10, NFYA, PGPEP1
Column: 13293_2024_588_MOESM3_ESM.xlsx-male_brain-Unnamed_150; 13293_2024_588_MOESM6_ESM.xlsx-male_brain-Unnamed_150

Genes (6): AQR, CCS, KPNA2, OLFML3, ROR1, TTC38
Column: 13293_2024_588_MOESM3_ESM.xlsx-male_brain-Unnamed_151; 13293_2024_588_MOESM6_ESM.xlsx-male_brain-Unnamed_151

Genes (6): B4GALT7, C5orf15, KIAA0408, KRT14, OAS2, THAP1
Column: 13293_2024_588_MOESM3_ESM.xlsx-male_brain-Unnamed_152; 13293_2024_588_MOESM6_ESM.xlsx-male_brain-Unnamed_152

Genes (6): AQR, KRT18, LCMT2, PRDX1, TOMM22, ZFP14
Column: 13293_2024_588_MOESM3_ESM.xlsx-male_brain-Unnamed_153; 13293_2024_588_MOESM6_ESM.xlsx-male_brain-Unnamed_153

Genes (6): C2CD5, LAMP2, PAPPA, PHAX, SLITRK3, TULP4
Column: 13293_2024_588_MOESM3_ESM.xlsx-male_brain-Unnamed_154; 13293_2024_588_MOESM6_ESM.xlsx-male_brain-Unnamed_154

Genes (6): KIAA0753, LBR, MCF2L2, PAX6, PLSCR4, QNG1
Column: 13293_2024_588_MOESM3_ESM.xlsx-male_brain-Unnamed_155; 13293_2024_588_MOESM6_ESM.xlsx-male_brain-Unnamed_155

Genes (6): LDHA, NOM1, PDE4D, PITHD1, RLIM, SV2A
Column: 13293_2024_588_MOESM3_ESM.xlsx-male_brain-Unnamed_156; 13293_2024_588_MOESM6_ESM.xlsx-male_brain-Unnamed_156

Genes (6): DENND4B, GOPC, ICA1L, LETM1, PAX5, PFN2
Column: 13293_2024_588_MOESM3_ESM.xlsx-male_brain-Unnamed_157; 13293_2024_588_MOESM6_ESM.xlsx-male_brain-Unnamed_157

Genes (6): GPATCH2L, LHCGR, MBOAT2, PIGH, RNF10, RTN4
Column: 13293_2024_588_MOESM3_ESM.xlsx-male_brain-Unnamed_158; 13293_2024_588_MOESM6_ESM.xlsx-male_brain-Unnamed_158

Genes (6): AGBL5, DCLRE1A, FAM161B, LDAF1, LIG3, PIK3CB
Column: 13293_2024_588_MOESM3_ESM.xlsx-male_brain-Unnamed_159; 13293_2024_588_MOESM6_ESM.xlsx-male_brain-Unnamed_159

Genes (6): FRMPD1, KANSL1L, LNPEP, PIK3CD, ZNF277, ZNFX1
Column: 13293_2024_588_MOESM3_ESM.xlsx-male_brain-Unnamed_160; 13293_2024_588_MOESM6_ESM.xlsx-male_brain-Unnamed_160

Genes (6): ANKEF1, LOXL2, PIK3CG, R3HDM2, ZMIZ1, ZNF366
Column: 13293_2024_588_MOESM3_ESM.xlsx-male_brain-Unnamed_161; 13293_2024_588_MOESM6_ESM.xlsx-male_brain-Unnamed_161

Genes (6): ATP10D, LPP, PLAGL2, THAP8, TXNDC15, ZHX2
Column: 13293_2024_588_MOESM3_ESM.xlsx-male_brain-Unnamed_162; 13293_2024_588_MOESM6_ESM.xlsx-male_brain-Unnamed_162

Genes (6): ABLIM3, CFAP418, LSAMP, PLEC, SFXN3, SPRYD7
Column: 13293_2024_588_MOESM3_ESM.xlsx-male_brain-Unnamed_163; 13293_2024_588_MOESM6_ESM.xlsx-male_brain-Unnamed_163

Genes (6): HMGXB3, ISG20L2, LTA4H, OTUD6A, PMP2, VANGL2
Column: 13293_2024_588_MOESM3_ESM.xlsx-male_brain-Unnamed_164; 13293_2024_588_MOESM6_ESM.xlsx-male_brain-Unnamed_164

Genes (6): C19orf47, DOT1L, ERGIC1, POLR2E, TM4SF1, TRAK2
Column: 13293_2024_588_MOESM3_ESM.xlsx-male_brain-Unnamed_165; 13293_2024_588_MOESM6_ESM.xlsx-male_brain-Unnamed_165

Genes (6): M6PR, PPP2R1B, S100A14, SFT2D3, SLFN12L, ZC3H13
Column: 13293_2024_588_MOESM3_ESM.xlsx-male_brain-Unnamed_166; 13293_2024_588_MOESM6_ESM.xlsx-male_brain-Unnamed_166

Genes (6): CDK12, MAD2L1, MAP2K2, METTL8, PANK1, RAB22A
Column: 13293_2024_588_MOESM3_ESM.xlsx-male_brain-Unnamed_167; 13293_2024_588_MOESM6_ESM.xlsx-male_brain-Unnamed_167

Genes (6): ALG14, BIRC6, NUP205, PTK7, SMAD3, SOCS7
Column: 13293_2024_588_MOESM3_ESM.xlsx-male_brain-Unnamed_168; 13293_2024_588_MOESM6_ESM.xlsx-male_brain-Unnamed_168

Genes (6): BBS5, MAFG, PPM1H, PURB, RGL1, ZNF878
Column: 13293_2024_588_MOESM3_ESM.xlsx-male_brain-Unnamed_169; 13293_2024_588_MOESM6_ESM.xlsx-male_brain-Unnamed_169

Genes (6): DMAC2L, HEG1, MAT2A, RAB3A, TMEM196, USP22
Column: 13293_2024_588_MOESM3_ESM.xlsx-male_brain-Unnamed_170; 13293_2024_588_MOESM6_ESM.xlsx-male_brain-Unnamed_170

Genes (6): COL23A1, INTS2, LHFPL6, MBNL1, RALA, SYNM
Column: 13293_2024_588_MOESM3_ESM.xlsx-male_brain-Unnamed_171; 13293_2024_588_MOESM6_ESM.xlsx-male_brain-Unnamed_171

Genes (6): ANGEL1, DIPK2B, MCAM, NLRP9, NUFIP2, REL
Column: 13293_2024_588_MOESM3_ESM.xlsx-male_brain-Unnamed_172; 13293_2024_588_MOESM6_ESM.xlsx-male_brain-Unnamed_172

Genes (5): ANKRD62, DNAJB9, PSD3, RPL15, TXNDC16
Column: 13293_2024_588_MOESM3_ESM.xlsx-male_brain-Unnamed_173; 13293_2024_588_MOESM6_ESM.xlsx-male_brain-Unnamed_173

Genes (5): GDPGP1, MAU2, MDH1, RPS3A, TAOK1
Column: 13293_2024_588_MOESM3_ESM.xlsx-male_brain-Unnamed_174; 13293_2024_588_MOESM6_ESM.xlsx-male_brain-Unnamed_174

Genes (5): BRMS1, CYP2C19, IFT80, MDM2, RSU1
Column: 13293_2024_588_MOESM3_ESM.xlsx-male_brain-Unnamed_175; 13293_2024_588_MOESM6_ESM.xlsx-male_brain-Unnamed_175

Genes (5): CXCL5, KLHL8, MDM4, SURF2, TMEM158
Column: 13293_2024_588_MOESM3_ESM.xlsx-male_brain-Unnamed_176; 13293_2024_588_MOESM6_ESM.xlsx-male_brain-Unnamed_176

Genes (5): DPCD, ME1, SDHC, SEC14L6, TMEM181
Column: 13293_2024_588_MOESM3_ESM.xlsx-male_brain-Unnamed_177; 13293_2024_588_MOESM6_ESM.xlsx-male_brain-Unnamed_177

Genes (5): MECP2, NELFB, SRSF1, WDFY1, ZBTB8B
Column: 13293_2024_588_MOESM3_ESM.xlsx-male_brain-Unnamed_178; 13293_2024_588_MOESM6_ESM.xlsx-male_brain-Unnamed_178

Genes (5): MEF2A, NIPSNAP3A, PITPNM2, SGO1, SKP2
Column: 13293_2024_588_MOESM3_ESM.xlsx-male_brain-Unnamed_179; 13293_2024_588_MOESM6_ESM.xlsx-male_brain-Unnamed_179

Genes (5): MAP3K4, P3H1, RANBP10, SEC31B, SLC5A3
Column: 13293_2024_588_MOESM3_ESM.xlsx-male_brain-Unnamed_180; 13293_2024_588_MOESM6_ESM.xlsx-male_brain-Unnamed_180

Genes (5): C2CD2, LUC7L2, MEST, SH3RF1, SLC6A9
Column: 13293_2024_588_MOESM3_ESM.xlsx-male_brain-Unnamed_181; 13293_2024_588_MOESM6_ESM.xlsx-male_brain-Unnamed_181

Genes (5): AAR2, EP400, GRK2, MKLN1, SLPI
Column: 13293_2024_588_MOESM3_ESM.xlsx-male_brain-Unnamed_182; 13293_2024_588_MOESM6_ESM.xlsx-male_brain-Unnamed_182

Genes (5): MLH1, OTUD7B, PHF12, SMARCD1, TBC1D10B
Column: 13293_2024_588_MOESM3_ESM.xlsx-male_brain-Unnamed_183; 13293_2024_588_MOESM6_ESM.xlsx-male_brain-Unnamed_183

Genes (5): CAPN15, MAP3K9, RNF167, SLC60A2, ZBTB4
Column: 13293_2024_588_MOESM3_ESM.xlsx-male_brain-Unnamed_184; 13293_2024_588_MOESM6_ESM.xlsx-male_brain-Unnamed_184

Genes (5): BEND3, KMT2A, S1PR3, SRM, WSB1
Column: 13293_2024_588_MOESM3_ESM.xlsx-male_brain-Unnamed_185; 13293_2024_588_MOESM6_ESM.xlsx-male_brain-Unnamed_185

Genes (5): ARPIN-AP3S2, MLLT3, RNF213, SRPK1, ZNF337
Column: 13293_2024_588_MOESM3_ESM.xlsx-male_brain-Unnamed_186; 13293_2024_588_MOESM6_ESM.xlsx-male_brain-Unnamed_186

Genes (5): CNPPD1, FMC1-LUC7L2, GPAM, MN1, SSX1
Column: 13293_2024_588_MOESM3_ESM.xlsx-male_brain-Unnamed_187; 13293_2024_588_MOESM6_ESM.xlsx-male_brain-Unnamed_187

Genes (5): MPP2, NRAS, SULT1C2, TXNDC11, WDR19
Column: 13293_2024_588_MOESM3_ESM.xlsx-male_brain-Unnamed_189; 13293_2024_588_MOESM6_ESM.xlsx-male_brain-Unnamed_189

Genes (5): ANKRD13B, MTF1, SLC35H1, SUPT4H1, TRIB3
Column: 13293_2024_588_MOESM3_ESM.xlsx-male_brain-Unnamed_190; 13293_2024_588_MOESM6_ESM.xlsx-male_brain-Unnamed_190

Genes (5): ANKRD52, CCNB1IP1, CUTC, MTRR, TAF1
Column: 13293_2024_588_MOESM3_ESM.xlsx-male_brain-Unnamed_191; 13293_2024_588_MOESM6_ESM.xlsx-male_brain-Unnamed_191

Genes (5): ADIPOR1, CCDC181, MVK, SHC1, TAF4
Column: 13293_2024_588_MOESM3_ESM.xlsx-male_brain-Unnamed_192; 13293_2024_588_MOESM6_ESM.xlsx-male_brain-Unnamed_192

Genes (5): FBXW7, MXI1, SRPRB, TAGLN, TFB1M
Column: 13293_2024_588_MOESM3_ESM.xlsx-male_brain-Unnamed_193; 13293_2024_588_MOESM6_ESM.xlsx-male_brain-Unnamed_193

Genes (5): BIRC2, MYO1C, OTUD6B, RPRD1B, TAPBP
Column: 13293_2024_588_MOESM3_ESM.xlsx-male_brain-Unnamed_194; 13293_2024_588_MOESM6_ESM.xlsx-male_brain-Unnamed_194

Genes (5): EEF2, INIP, ISOC1, MYO5A, TCOF1
Column: 13293_2024_588_MOESM3_ESM.xlsx-male_brain-Unnamed_195; 13293_2024_588_MOESM6_ESM.xlsx-male_brain-Unnamed_195

Genes (5): EIF5, MRPL48, MYO5B, PPP1R11, SCAF1
Column: 13293_2024_588_MOESM3_ESM.xlsx-male_brain-Unnamed_196; 13293_2024_588_MOESM6_ESM.xlsx-male_brain-Unnamed_196

Genes (5): DESI2, EP300, KMT2C, PPP1R12A, TFPI
Column: 13293_2024_588_MOESM3_ESM.xlsx-male_brain-Unnamed_197; 13293_2024_588_MOESM6_ESM.xlsx-male_brain-Unnamed_197

Genes (5): AIG1, GMFB, HNRNPM, NTN4, TFRC
Column: 13293_2024_588_MOESM3_ESM.xlsx-male_brain-Unnamed_198; 13293_2024_588_MOESM6_ESM.xlsx-male_brain-Unnamed_198

Genes (5): AVPI1, COPS4, HMGCS1, NUBP1, TGM2
Column: 13293_2024_588_MOESM3_ESM.xlsx-male_brain-Unnamed_199; 13293_2024_588_MOESM6_ESM.xlsx-male_brain-Unnamed_199

Genes (5): HNRNPU, NBN, SLC25A19, TNFAIP2, UBAC1
Column: 13293_2024_588_MOESM3_ESM.xlsx-male_brain-Unnamed_200; 13293_2024_588_MOESM6_ESM.xlsx-male_brain-Unnamed_200

Genes (5): DNAJA1, LSM7, NUCLEOLIN, SAV1, TNP1
Column: 13293_2024_588_MOESM3_ESM.xlsx-male_brain-Unnamed_201; 13293_2024_588_MOESM6_ESM.xlsx-male_brain-Unnamed_201

Genes (5): MRPS35, NEDD4, SMAD6, TOP2A, TRIP4
Column: 13293_2024_588_MOESM3_ESM.xlsx-male_brain-Unnamed_202; 13293_2024_588_MOESM6_ESM.xlsx-male_brain-Unnamed_202

Genes (5): NEK2, PLEKHO1, PSMD5, SPCS3, TSN
Column: 13293_2024_588_MOESM3_ESM.xlsx-male_brain-Unnamed_203; 13293_2024_588_MOESM6_ESM.xlsx-male_brain-Unnamed_203

Genes (5): CHTF18, CNOT1, NEK3, NR1H2, SNX1
Column: 13293_2024_588_MOESM3_ESM.xlsx-male_brain-Unnamed_204; 13293_2024_588_MOESM6_ESM.xlsx-male_brain-Unnamed_204

Genes (5): FAM217B, NEO1, RSL24D1, WFS1, YWHAH
Column: 13293_2024_588_MOESM3_ESM.xlsx-male_brain-Unnamed_205; 13293_2024_588_MOESM6_ESM.xlsx-male_brain-Unnamed_205

Genes (5): NF1, RAPGEFL1, RBM26, UBE3C, WNT8B
Column: 13293_2024_588_MOESM3_ESM.xlsx-male_brain-Unnamed_206; 13293_2024_588_MOESM6_ESM.xlsx-male_brain-Unnamed_206

Genes (5): ADAM22, LHPP, NFATC3, TSC22D2, XRCC2
Column: 13293_2024_588_MOESM3_ESM.xlsx-male_brain-Unnamed_207; 13293_2024_588_MOESM6_ESM.xlsx-male_brain-Unnamed_207

Genes (5): CLSTN2, NFIL3, PBDC1, PDIA6, YY1
Column: 13293_2024_588_MOESM3_ESM.xlsx-male_brain-Unnamed_208; 13293_2024_588_MOESM6_ESM.xlsx-male_brain-Unnamed_208

Genes (5): BASP1, C1RL, CENPK, NPPB, ZP3
Column: 13293_2024_588_MOESM3_ESM.xlsx-male_brain-Unnamed_209; 13293_2024_588_MOESM6_ESM.xlsx-male_brain-Unnamed_209

Genes (5): IFIH1, NPR3, TDP2, ZC3H4, ZXDA
Column: 13293_2024_588_MOESM3_ESM.xlsx-male_brain-Unnamed_210; 13293_2024_588_MOESM6_ESM.xlsx-male_brain-Unnamed_210

Genes (5): IRF2BPL, MRPS30, MTCH2, NPY1R, ZYX
Column: 13293_2024_588_MOESM3_ESM.xlsx-male_brain-Unnamed_211; 13293_2024_588_MOESM6_ESM.xlsx-male_brain-Unnamed_211

Genes (5): ATL3, LUZP1, SLC11A2, SPA17, TOR3A
Column: 13293_2024_588_MOESM3_ESM.xlsx-male_brain-Unnamed_212; 13293_2024_588_MOESM6_ESM.xlsx-male_brain-Unnamed_212

Genes (5): CPSF2, DNALI1, FBXO4, NOC3L, NTRK2
Column: 13293_2024_588_MOESM3_ESM.xlsx-male_brain-Unnamed_213; 13293_2024_588_MOESM6_ESM.xlsx-male_brain-Unnamed_213

Genes (5): ARID1B, AZIN1, CUL5, DDR2, LMBR1
Column: 13293_2024_588_MOESM3_ESM.xlsx-male_brain-Unnamed_214; 13293_2024_588_MOESM6_ESM.xlsx-male_brain-Unnamed_214

Genes (5): ANLN, MED29, OAZ1, PTP4A2, TMEM168
Column: 13293_2024_588_MOESM3_ESM.xlsx-male_brain-Unnamed_215; 13293_2024_588_MOESM6_ESM.xlsx-male_brain-Unnamed_215

Genes (5): DYM, GIGYF1, OAZ2, SSPN, TMED9
Column: 13293_2024_588_MOESM3_ESM.xlsx-male_brain-Unnamed_216; 13293_2024_588_MOESM6_ESM.xlsx-male_brain-Unnamed_216

Genes (5): FXR1, NUCKS1, OGDH, RPP25, TET2
Column: 13293_2024_588_MOESM3_ESM.xlsx-male_brain-Unnamed_217; 13293_2024_588_MOESM6_ESM.xlsx-male_brain-Unnamed_217

Genes (5): ALG1, COMMD8, ORC2, SLC7A5, SMURF2
Column: 13293_2024_588_MOESM3_ESM.xlsx-male_brain-Unnamed_218; 13293_2024_588_MOESM6_ESM.xlsx-male_brain-Unnamed_218

Genes (5): AKAP1, CEP85, CYP26B1, OSBP, TRMT61B
Column: 13293_2024_588_MOESM3_ESM.xlsx-male_brain-Unnamed_219; 13293_2024_588_MOESM6_ESM.xlsx-male_brain-Unnamed_219

Genes (5): GDF5, KIAA1549, OXA1L, RMND5A, STX17
Column: 13293_2024_588_MOESM3_ESM.xlsx-male_brain-Unnamed_220; 13293_2024_588_MOESM6_ESM.xlsx-male_brain-Unnamed_220

Genes (5): ANP32E, C14orf119, OR1A1, P2RX5, PORCN
Column: 13293_2024_588_MOESM3_ESM.xlsx-male_brain-Unnamed_221; 13293_2024_588_MOESM6_ESM.xlsx-male_brain-Unnamed_221

Genes (5): EPN3, GNPNAT1, PAFAH1B1, PARD6B, RGS5
Column: 13293_2024_588_MOESM3_ESM.xlsx-male_brain-Unnamed_222; 13293_2024_588_MOESM6_ESM.xlsx-male_brain-Unnamed_222

Genes (5): AKR7A2, DCLRE1B, SERPINB2, UBTD2, WIPI1
Column: 13293_2024_588_MOESM3_ESM.xlsx-male_brain-Unnamed_223; 13293_2024_588_MOESM6_ESM.xlsx-male_brain-Unnamed_223

Genes (5): AGXT2, PAK2, RDH16, SAMD9L, SCYL2
Column: 13293_2024_588_MOESM3_ESM.xlsx-male_brain-Unnamed_224; 13293_2024_588_MOESM6_ESM.xlsx-male_brain-Unnamed_224

Genes (5): IARS2, NECAP1, NOL6, PAK3, VAMP8
Column: 13293_2024_588_MOESM3_ESM.xlsx-male_brain-Unnamed_225; 13293_2024_588_MOESM6_ESM.xlsx-male_brain-Unnamed_225

Genes (5): GBF1, ITPRIPL2, PBX1, SMG8, STK33
Column: 13293_2024_588_MOESM3_ESM.xlsx-male_brain-Unnamed_226; 13293_2024_588_MOESM6_ESM.xlsx-male_brain-Unnamed_226

Genes (5): ATF7IP, GPAA1, MFAP3, PBX3, PHACTR4
Column: 13293_2024_588_MOESM3_ESM.xlsx-male_brain-Unnamed_227; 13293_2024_588_MOESM6_ESM.xlsx-male_brain-Unnamed_227

Genes (5): PANK4, PCDH9, PCYOX1L, SCAI, SOCS2
Column: 13293_2024_588_MOESM3_ESM.xlsx-male_brain-Unnamed_228; 13293_2024_588_MOESM6_ESM.xlsx-male_brain-Unnamed_228

Genes (5): GID4, PCK2, RHOBTB2, ST3GAL5, TMEM184C
Column: 13293_2024_588_MOESM3_ESM.xlsx-male_brain-Unnamed_229; 13293_2024_588_MOESM6_ESM.xlsx-male_brain-Unnamed_229

Genes (5): CLDN11, PDE2A, SQSTM1, TMA16, TMEM106C
Column: 13293_2024_588_MOESM3_ESM.xlsx-male_brain-Unnamed_230; 13293_2024_588_MOESM6_ESM.xlsx-male_brain-Unnamed_230

Genes (5): AHNAK, AP1M1, ARFGEF2, BLOC1S4, PDE4A
Column: 13293_2024_588_MOESM3_ESM.xlsx-male_brain-Unnamed_231; 13293_2024_588_MOESM6_ESM.xlsx-male_brain-Unnamed_231

Genes (5): ACER3, PDK1, SECISBP2, SLC2A1, TRPA1
Column: 13293_2024_588_MOESM3_ESM.xlsx-male_brain-Unnamed_232; 13293_2024_588_MOESM6_ESM.xlsx-male_brain-Unnamed_232

Genes (5): PDPK1, SLC20A2, STK32B, TSLIG2, XPR1
Column: 13293_2024_588_MOESM3_ESM.xlsx-male_brain-Unnamed_233; 13293_2024_588_MOESM6_ESM.xlsx-male_brain-Unnamed_233

Genes (5): CCDC86, NREP, PEG3, RNF139, STYK1
Column: 13293_2024_588_MOESM3_ESM.xlsx-male_brain-Unnamed_234; 13293_2024_588_MOESM6_ESM.xlsx-male_brain-Unnamed_234

Genes (5): FBXO6, GTF3C5, PFDN1, SNW1, ZNF426
Column: 13293_2024_588_MOESM3_ESM.xlsx-male_brain-Unnamed_235; 13293_2024_588_MOESM6_ESM.xlsx-male_brain-Unnamed_235

Genes (5): CHAC1, CNOT8, MBTPS2, PFDN5, TMEM242
Column: 13293_2024_588_MOESM3_ESM.xlsx-male_brain-Unnamed_236; 13293_2024_588_MOESM6_ESM.xlsx-male_brain-Unnamed_236

Genes (5): CTTNBP2NL, MAPKAP1, SERPINE2, SNAP29, YTHDF3
Column: 13293_2024_588_MOESM3_ESM.xlsx-male_brain-Unnamed_237; 13293_2024_588_MOESM6_ESM.xlsx-male_brain-Unnamed_237

Genes (5): GNPTAB, MPDU1, MYO5C, PIK3C2A, ZNF714
Column: 13293_2024_588_MOESM3_ESM.xlsx-male_brain-Unnamed_238; 13293_2024_588_MOESM6_ESM.xlsx-male_brain-Unnamed_238

Genes (5): BAIAP2L1, CRELD2, MARCKS, PIK3C2B, TCL1B
Column: 13293_2024_588_MOESM3_ESM.xlsx-male_brain-Unnamed_239; 13293_2024_588_MOESM6_ESM.xlsx-male_brain-Unnamed_239

Genes (5): ATP13A3, CLN8, PCLAF, PI4KB, SLC25A44
Column: 13293_2024_588_MOESM3_ESM.xlsx-male_brain-Unnamed_240; 13293_2024_588_MOESM6_ESM.xlsx-male_brain-Unnamed_240

Genes (5): ADIPOR2, DAZAP1, GRAMD2B, PKM, UBE3C
Column: 13293_2024_588_MOESM3_ESM.xlsx-male_brain-Unnamed_241; 13293_2024_588_MOESM6_ESM.xlsx-male_brain-Unnamed_241

Paper: PMC10832236 (part 9 of 9)
